Gene lists read by software from the paper's tables and supplementary files (Rummagene). Names were converted to human gene symbols, whatever the organism studied; row order is not kept.

Genes (2096): TMC4 CTSZ KREMEN2 SLC25A19 CREG1 HMOX1 ITGA6 HDDC3 ARFGAP1 COL7A1 KCNK15 ANKRD1 STOX1 GASK1B DBNDD2 SYTL1 CD96 SYNGR2 PTAFR ENPP4 IL17RE AVEN SOD3 NEDD4 PRODH LOC102724428 MDGA1 FZD10 TMEM125 KRT15 KCNJ16 PLEKHN1 GSDMA ACKR3 CXCL16 BMP1 CASTOR1 TENT5C STAP2 FLG PIK3IP1 CHST1 MYH15 SEZ6L2 CTSF PIWIL2 TRAP1 CHST2 AMOT SQOR ANGPTL4 SRGAP3 CD59 NALCN PROC PPL TGM1 SNAI2 PDE1C SYDE1 CCDC80 NAPRT CTSH PDE4B CADM4 KLF6 B3GNT8 PTPRB SERPINB13 GALNT16 SEMA3A SELENBP1 TRIL FREM2 IDNK SPOCK1 TMEM92 ADORA1 IVL CSF1R C4B WDR91 VWA2 ZNF532 MAPK8IP2 VWF GNA15 CFAP74 C11orf71 RBP1 DENND2B EHF SLC17A7 PCDHGB2 CERCAM PCDHA11 SPATA6L DERL3 TNNT1 RASSF5 ARHGEF40 SH3PXD2A JAM2 HCAR2 FAM8A1 FGF5 TRANK1 SEPTIN5 RNASE7 PARP14 CDKN2B VSTM2L MAN1A1 BLNK HECW1 RASGRP2 TRNP1 CDC42EP2 APOL3 ALDH3B2 ADAMTS7 IRAG2 SACS ADHFE1 TBX3 CASKIN1 CNPY4 IKBIP CNR1 RUNX2 LAMC2 MRC2 GCNT4 NMNAT3 DCDC2 EMP2 POU2F2 PLIN4 SYT15B ROBO4 TMEM139 NUP210 NRP2 STK10 NXPH3 BTBD18 KRT7 SPRED3 CCNA1 PPP2R2C MAP3K5 RHOV FAM221A NINL MCAM TTPAL IFIT3 S100A8 TAGLN FOXN1 GPM6B JAG2 AKT3 LAMB3 C4A MUC16 FLNA TPRN CLIP4 KRT5 CAMK2B RND2 AHR RHPN2 PRSS8 PFKFB4 LLGL2 SLC7A5 EPHB2 EBPL ANXA6 UBE2L6 RGS16 MSLN PROS1 FZD5 TBC1D30 LIPE AZIN2 VTCN1 HERPUD1 GNG2 H2AC25 CPT2 PIK3C2B LRRC75A TGFB2 TNIK SRC DOP1B DACT1 IL7R GAREM2 SMARCD2 MT1X FAM151B CSF2 ARHGEF25 MX1 TMEM52 PADI2 FILIP1L FLI1 MTSS1 TPST1 SERPINE2 G6PD SAMD12 RASSF6 SLC16A6 UNC5D ALDH1L1 FSTL1 HSF2BP SNTB1 ACADSB PCED1B LIMA1 SYNPO TEF B4GALNT1 STC1 TKFC FRRS1 ENKUR DDAH2 UPK1B GAL PMEPA1 PACSIN1 AIFM2 PODXL LAMA3 ANK1 TRIM69 DBN1 ITGAV GPM6A DNAJC6 CST6 CCDC121 ZNF365 NOX4 NCS1 CCDC88C SUSD2 ANKRD29 PTPN21 PGAM2 CYB5A FAM149A JUNB RIMBP3 MPP7 SLC45A3 IL1B EPB41L4B HOXB3 TNNT3 ADAM19 PGBD5 APCDD1L TGFBR3 MKNK2 ITGA9 BTC TLCD4 HPGD POF1B IFI35 YBX3 SHISAL1 SIDT1 SLC7A4 CXADR GSAP REXO2 CEBPA SAMD11 TGFB1 FOLR1 CCDC82 SERPINB7 PLAT ZFP36L1 GALNT12 APOBEC3B CDK5R1 GOPC CGNL1 BTG2 ALPP SEMA4A ADGRA2 GPR3 SLC22A15 GPR135 MVB12B SLC25A33 RASL11B HADHB TNS1 SMAD6 ETV5 LARGE1 CBLC PSMB10 KCNH3 TMEM38A ARL4C CELSR2 FBLN7 SERPINB4 RGS17 CCN5 ROR2 XKRX PCBD1 PLCB4 FOXL1 P3H3 RAB25 LFNG SLC12A5 HLA-DPB1 PDE9A GGT5 ALDH6A1 S100A9 ST14 COL16A1 MROH6 MBLAC2 BSPRY ANGPTL2 RMND5A SHROOM4 SAMD10 ARMC9 CLDN4 ITGB4 CDKN1C MAP1B DNAJC3 SLCO4A1 SSBP2 NT5DC3 GRB10 WNT4 SLC26A2 VCAN C6orf132 NOG FOXO6 KIAA1549L CPVL CASP4 CXXC5 ITGB2 MTHFD2L RDH5 RAPGEF2 CTH TSTD1 KRABD3 CD55 COL1A2 CDH2 CRB3 BMP8A NREP EPHB6 SEMA3E SLC38A4 SMOC2 CTSD ARG2 CLYBL ROBO3 PLOD2 RUSC2 GCLC FN3K DNAH11 DPYD FBXL7 TRPC1 FUT4 SH2D2A WNT7A CACNA1G ZNF354A COL5A2 PDZD4 ESM1 IL20RB GPX2 IGFBP2 ABLIM2 PRR15 IGF2BP1 ARRDC1 KRT80 TBC1D8 DIRAS1 MMRN2 DBNDD1 ADGRF4 PLB1 SLC22A23 INPP4B APOBEC3F BIK HSD17B3 FLNB OLR1 RAB3A L1TD1 FMNL3 EPAS1 DYSF PDGFB CSTA PTPRQ TPM1 PTGER4 BST2 FMOD GSE1 DNAJB9 DLX3 SLC48A1 BLTP3A ADAMTS12 SLC22A3 PTHLH FLVCR2 PRSS23 ACP5 DLX1 SLC27A6 MEDAG SERPINA3 ITGB1 CHRNB4 HAPLN3 BMF DNMBP ENTPD3 TTLL7 B3GLCT TBC1D19 RARG EPDR1 NMI GAREM1 OSBP2 RIMS4 CKAP4 MGARP MESP1 BIRC3 BACH2 GRB7 PRRT3 GLDC ZFP69B ATOH8 TRIML2 ZNF469 GALNT14 MMP13 NT5DC2 CSF3 MAOA MCRIP2 CALML5 TMPRSS2 C1orf115 ZNF385B ZEB1 RAPGEFL1 MCCC1 UBXN10 FAM171A2 RBMS2 MOCOS RALGDS CEP170 CBX2 CD44 CTIF ARMH4 LMCD1 SOWAHB NOL4L TNFAIP6 ZMYND15 ZBED2 RGL3 PTGFRN MSN HECTD2 ZBTB16 CNTFR WNT5B C8orf48 AGBL2 TMC5 PRR4 KCNJ15 TRIM16 SPOCK2 SULT1E1 ORAI2 PLA2G6 HAS3 FHOD3 ANKRD50 RARRES2 SMURF2 IGFBP4 CCDC3 TPRG1 PSAT1 C3orf52 RINL GPR4 SLC4A3 KCNQ1 SH3KBP1 SSH1 TRIM47 ITGB5 ZNF704 LRIG1 C1RL MAML2 TGFB1I1 GPR173 CA8 PC JARID2 AHRR LAMA1 GPRIN2 SGPP2 WNK4 RAMP2 FNDC4 SLA FSD1L CAMK2N2 SERPINB9 IFIT2 GP1BB SLC29A2 ZBTB7B CLCF1 ADAMTS6 LIMCH1 MEX3B HSPA12A ABTB2 CCDC102B TMEM129 PAK3 SOSTDC1 WNT3A NEXN PSME1 SERPINF1 ZSCAN31 ANO1 GAS2L3 ZFP92 STEAP4 PLXNA4 SFXN2 PSMD2 TMEM200B RETREG1 SACK1A HRH1 RBBP8NL PLCD3 EPPK1 LTBP4 ID3 RAP1GAP2 BCAM RIN1 FBLIM1 LPCAT2 SOX6 SLC29A4 NOSTRIN SAMSN1 RAB3D OTUB2 MEFV SLC29A3 PALM3 MINDY1 PDIA5 TMEM45A DUSP9 NT5E BICDL2 TEAD2 ASAP2 DAGLA PGBD1 HTR7 PSCA HK2 SEC14L2 FBXO6 FRMD6 SH3RF1 SLFN5 CACNA1I SGSH TNS4 HLX HMSD SLC29A1 SANBR APLP1 CLDN16 SLC16A14 SYK UBASH3B ZBED3 GPC2 CD151 PDLIM2 CX3CL1 SULF2 ROR1 SHOX2 PRICKLE1 LRRC8C SYT12 NKX3-1 DLK2 MGLL NR0B1 COL1A1 TUFT1 ARHGEF18 POU2F3 ATP6V1B1 GALNT2 LRATD1 CTSK GK THRB PDPN MN1 SACK1E CLTCL1 IRF1 AGT SSR3 DDAH1 RAB27B AFAP1L2 CLCA2 SORL1 PGAP3 KCND1 SP6 SIRPA ELK3 TRIM36 MUC15 CYP2S1 NPR3 STARD9 CYSTM1 PLEKHO1 CELF2 IL32 EVA1C IER5L UBA7 LTBP2 DCBLD1 CYP4X1 GLIS3 ROS1 PADI1 ANKDD1B TM7SF3 GPR132 TENM2 GRHL2 MICAL1 HDAC9 PPFIBP2 PTPRK ITGA4 DCXR FAM167A C2orf15 LMO2 ZDHHC23 GDPD5 BCAT2 SMURF1 RCSD1 GAS6 P4HA3 WNT3 TMEM130 TMEM132A TLNRD1 GNB4 MTCL3 TMEM178B LAPTM5 SERPINB5 GRAMD2A HPSE CYP4B1 LRRC17 DPYSL3 SLC7A11 SLC6A9 CKMT1B LIPG TSPAN33 GBP2 MDM2 CCDC71L EOMES SPRY4 GPC1 SELENOM PRKCH COXFA4L2 OSR1 NRIP3 KRT19 SPATA13 KANK4 BHLHE40 FOXA2 PARD6A RAB11FIP5 TMPRSS13 PRR15L AADAT SPARC ATXN1 CHI3L1 PIK3CD ABCA12 RGMA FOS HPCAL4 REPIN1 PCDHGC4 MAPK8IP1 KCNJ12 CERS4 GALNT15 MELTF TMT1A SLC47A1 LYPD6B CRYBG2 CHPF2 CELSR3 SLC13A5 CA12 MFSD6 C1orf210 DLGAP4 VIM ASS1 UGT1A6 OLFML2A ADGRE2 EHD3 ARHGAP40 UBALD2 EGLN3 SKIL HMCN1 HSD11B2 RAB3B VEGFC SKP2 GPC6 DHTKD1 HAP1 MFAP5 KIAA0408 L1CAM ANTXR1 ABHD17C GPD1L IFITM3 ADGRF1 LBH CAMK4 DGKI ODF2L RMND5B ESRP2 SLC27A2 LRG1 IFITM2 SPDL1 S100A11 GPR160 SCN8A MYCL GALNT10 GABRE PGPEP1 MYO5C PDE4A ERBB3 RNF125 ARHGEF10 IRAK1BP1 ITGA5 CLDN1 MOV10L1 PGGHG MYOM3 TRIM22 GARIN5A CGB7 ABCA1 PWWP3B SPTSSB CUX2 SLC8A1 RTN4RL1 RAET1E SEMA3B DAPK1 SLC7A8 FAT1 TNS3 ZNF524 FRMD4A SH3RF3 C1QL1 SLC25A18 OSBPL5 SAMD13 SORCS2 CHST15 MMP14 TSLP TRO PI3 MGST1 KDELR3 CASZ1 CCN1 P2RY6 RUNX1T1 ODAPH IPCEF1 CRACDL EREG CFAP20DC KLRC3 DHRS13 ADRA1B PPM1H PTPRE EBF4 GLUL VSIR CCDC74A GFOD1 RASGRF1 ZNF774 ZNF219 RHOU KIF21B CDC25B THBS2 RAI14 ETFDH PCBP3 ELL3 ADCY7 MAGED2 GCH1 ATP8B3 MERTK TRABD2A NPM2 PHLDA1 TPM4 SPRY1 SLC38A5 DDX60 SPTBN5 LMOD1 PIEZO1 CRELD1 NME4 NSG1 LIMD2 SESN1 HTRA3 SMAD7 SLITRK5 DUSP5 IRF5 CCN2 ARSI NUDT7 TSHZ3 ZBTB46 IRX2 DLC1 RASAL1 GRHL1 IFI30 MYBL1 GJB4 LIPH MYLK2 KCNK6 SPOCD1 IVNS1ABP ARFGEF3 SLC2A3 E2F2 PTPRO NPDC1 RNF144B CLTRN ADGRV1 PSMB8 PROM2 ITGA2 PHLPP1 ATP6V0E2 AKR1B10 CA11 NIBAN1 TRIM29 PCDH18 LCE3D SCARF2 C11orf52 RAB38 BGN CD101 PDIA4 SULT1A1 FOXC2 SLPI CLEC18A ACSL5 PLS1 RSPH1 ALDH3B1 ECI1 KRT16 GNB3 P4HTM SAA4 PCDH7 PIK3R3 ASCL2 CITED2 GSDMC ERRFI1 ST6GALNAC1 FTL CGB8 ABCG4 FDXR TMCC3 CFD ARHGEF4 HMGA2 SCG5 COL6A1 CDH13 LCP1 NCF2 PSD CAPN2 SH3GL3 GBGT1 NCOR2 APOD VILL LRRC8B SMIM10L2A TNC ADD2 KLHL13 PPP1R3C OGFRL1 IGFL2 SSUH2 ZNF488 PDCD1LG2 GPR162 PLEKHA7 SLAMF9 MAPK11 MGAT5B AVPI1 TFAP2C ASL MSC COL9A3 PRKACB ANTXR2 MMP25 PRSS22 LCN2 LGALS7B MISP3 CHST11 CFH MRGPRX3 KIFC3 SAMD5 KHK ZSWIM4 NECTIN4 DNM1 PTGS2 MNMIP1 SLC2A9 ABLIM3 ANPEP RALGAPA2 ABCG1 F2RL1 TM4SF1 MLXIP CAPS2 CDHR1 DAAM1 BARX2 PITPNM2 RASA3 LRAT MCMDC2 AKAP6 DUSP6 CFAP45 MKRN2OS ARHGEF37 SEMA3C DIXDC1 FGFR3 GLI1 TIAM2 CORO2B SULT1A2 ACTBL2 ATOSB SLC25A4 HOOK1 TRAF1 ABCA8 GEM GRAP2 TMEM255A DNAJB5 FIBCD1 KLHDC7A ACHE SRRM3 PIR EFNB2 FOXS1 STARD5 PCDHGB4 NLRC5 CAPN5 NAV1 EML2 OLFM2 RHPN1 PHETA2 TLR5 RNF122 LAMA4 P2RY1 ZC3H12A TMEM263 VMP1 PRKCE SECTM1 ID2 OAS1 DHRS2 BHLHE41 ASAP1 ABL2 RNF39 FRMD5 BMPR2 STMN3 SDC3 PSD4 THEM6 PEA15 GBP6 LRRN1 MMP28 ZNF750 KIAA1755 FXYD3 MAOB ZNF697 TKT CASP10 KCNE5 DCBLD2 SCEL EML1 KRT23 GNAO1 KIF5C OSCAR UPK3B IL1A CCDC184 NID1 SVIP CYP1B1 CAVIN3 KIF12 GNA12 NLRC4 GRHL3 HSP90B1 PHLDA2 SLC22A4 CXCL10 GRK5 ST3GAL4 RFTN1 MT2A SIK1 PDK4 TAGLN2 SAA2 CXCL5 HOXB7 MISP SLCO2A1 SLC6A17 NEK11 UAP1 CASP9 SYBU GLS2 RDH16 GJD3 LYL1 MMP9 TES IFI44L SH3YL1 CMYA5 DOCK10 LRP12 CORO6 GRIN2D FCRLA ECM1 CYTH1 CXCR2 LPAR5 NHERF1 PSMB9 PCK2 ZDHHC17 MPZL2 TGFBI AK9 SLC16A12 KRT14 RAB17 RNASET2 FRAS1 RAB20 SMPDL3B SH3BGRL3 FIBIN C21orf91 MANF TAPBPL KLK10 TUBB4A CLMN CARD14 ACTR3C KLF15 GLI2 PCDHA13 SPRED1 BCL6 INAVA C1orf226 SYT1 GPRIN1 PRSS16 SCNN1G NUPR1 BTBD19 KLF9 KATNAL1 ILDR1 RHEBL1 IGF1R CRABP2 ACOT11 COL6A2 CCDC74B NTNG1 SSC5D IRF2BPL GPRC5A TTC9 TICAM2 IGF2 SIGIRR RNF223 ST6GALNAC2 LY6E RRAS NLRP1 PDZK1 LHFPL2 ENTPD2 NQO1 MEGF6 SLC46A3 HHIP SEMA7A SCD5 RBM47 PHLDB1 ZNF395 ULK3 NET1 HS6ST2 PALLD ECH1 TMEM154 B3GALT5 SDC2 HSPA4L GDF6 OCLN FHOD1 VXN KIF3C MACC1 MGAT4A TNFAIP1 RAB26 CSRNP1 CYP26B1 ANO6 TSPAN7 SAPCD2 RHBDL1 FAP PPARGC1A IRF7 MYOZ1 LRRC8D MIF4GD C15orf61 GUCY1B1 KCNMA1 ZNF703 RORC CFB PRDM8 RTP4 TP73 EXOC6 PLXND1 PCDHGC5 TUBB3 TENT5B FRY KLF10 ADAMTSL4 TSPAN5 CYP24A1 PLEKHA4 PPP1R9A GSTA4 HINT3 ESPN CHST4 ETV7 FLRT2 COL6A3 CREB5 SHANK3 PSAPL1 PARD3B PALM2AKAP2 PLAAT4 CIMAP1B TSC22D2 COL22A1 DBP NECTIN3 KLHDC8B PLPP3 XKR6 TARS3 CDC42EP4 NPTXR CAMK2D SNTA1 KLF7 TUBA4A MRAP2 NGF RGS7 GRTP1 SLC39A10 GMPR P4HA2 SLC25A22 DNAH5 TRPV4 CGN MAP2 PLA2G4C ITPRIP CRISPLD2 USP2 MMP2 FANCE ENG ATP8B1 IL11 NCOA7 FBLN5 ELF3 DOCK4 FKBP1C ADIRF KCNS1 LAMP3 GJA5 NAV3 APOL6 NTM KANK3 SAMD4A PTPRN COL17A1 ITGB6 CEL TTC32 CPLANE2 CAPRIN2 TMEM61 LPXN RALGPS1 CASP1 DPP9 DENND1C LEF1 SLC19A3 SMIM10 TSPAN1 ASNS MATN2 CLU ATP8A1 ENTPD8 GPR176 FGD3 SLC45A4 OPN3 BOC DTWD2 CCBE1 FGF1 HMGB3 RCN3 PYGO1 TMEM184A DGKA WIPF1 RUNX1 LTC4S NEK6 TNFSF14 TIPARP VASH2 XDH PGM2L1 TLL1 CERKL RNF208 TENM4 APOL1 THBS1 ZNF385C ZSCAN16 ISYNA1 UNC5B HS3ST2 PLEKHH3 LAMB1 ASPHD1 ACYP2 LOC102724560 FZD8 TXNRD1 AEBP1 EPCAM IL1RN IRAK2 KIAA0319 JMJD7 ITGBL1 FLNC TM4SF19 NOTCH1 GDPD3 DENND2D GPC4 FOXD1 DOCK2 FOXE1 LRRC26 PIM3 NEURL1B ANKRD2 VDR ADAM23 IMPA2 RRBP1 ZNF22 MYO7B FN1 SLC16A7 FZD7 CBX7 CYFIP2 TMEM238 KCNN4 MANSC1 LOX NRARP HCN2 SLC2A6 ARHGEF16 SLC47A2 TMEM45B DAG1 CCDC106 C9orf152 UST HS3ST6 SLC9A5 NINJ1 HCAR3 KLF11 LNX1 GYG2 LRP3 COL4A2 RAB7B ABLIM1 LHX6 C1R MYH9 FOXA1 TMT1B POLM CAPN8 RBPMS HSPA5 MOB3B JCAD PTGES ADGRE5 ANGPT1 MYEF2 MKX CDA KCNAB2 GJC1 CD14 CXCL2 CDH11 HSD17B6 DISP2 JAG1 TCF4 MIMS2 SOWAHC PLD6 PID1 GRIN3B SYT14 FAM171A1 ALOX5AP ZNF853 CGB5 BID KCNA7 SESN3 MAFF CDK14 CYB5D2 SLCO3A1 NCK2 NKPD1 APLN MAP2K6 ABL1 HIC1 ADRB2 GPR68 PRR36 TTC39C DPP4 DAB2 INPP5D FAXDC2 MAGEE1 GSR CYP1A1 RASEF TMPRSS4 ADGRL4 HES4 IL6R TNFRSF19 MPP2 E2F7 NLGN2 EDN1 TANC2 DHRS3 ETV1 MAF AMIGO2 FGFBP1 DMBT1 SERPINB2 KIF9 SKI BZW2 F3 ZBTB7C CCDC9B SPDEF HYI GRAMD1C CYP27C1 FXYD5 FLOT2 ADAMTS10 SERPINI1 IFFO2 CRIP1 NUAK1 LHB NES DUSP10 MMP19 SEMA5B CLDN7 CARD16 ARVCF AGR2 DSCAM SLC3A2 NIM1K PLAU LRRC75B STAT4 PAG1 CREB3L1 CALD1 COBL ZNF620 ESRRA HOXB6 PDLIM4 SMTN HSBP1L1 ACSS1 PLD5 HOMER3 PLEKHA6 ANKLE2 CYRIA DNALI1 PLAAT3 THY1 ADORA2B STOM PAPSS2 GATM PLA2G4A FAM181B CTHRC1 PDE4C NME3 FAM219A APBA1 PPP1R16B KLHL4 AIG1 IP6K3 VAV2 SULT1A4 SPON1 PCDH1 FSD1 LTBP1 USP18 KAT2B MCFD2 SOX9 NCCRP1 C1QTNF2 MSRB3 GRK3 NEDD9 ACBD4 CAVIN2 CDC42BPG SLAMF8 A4GALT CHST10 ADAM8 TRABD2B PDLIM3 PRKCD SVEP1 ABCA3 GAB3 PCP4L1 ANKRD33B FHL3 TCF7 PBX1 C1orf116 PHKA1 IER3 TTC21A UCN2 SLC16A4 CMTM8 WNT10A SULT2B1 BTN3A2 TAP1 TMEM44 ZFYVE28 SUSD5 PEG10 MARCHF4 CRLF1 KLHDC9 HOXB4 GLIPR1 MYB LOXL1 SDF2L1 MAP7D2 GREM1 HSD3B7 WNK2 CHADL TSC22D1 HSD17B8 SRPX COL21A1 MDFI ARID3A LDLRAD4 IKZF2 SOX4 SH3TC2 ACSL1 TAX1BP3 PDXK STON2 EVA1A NOTCH3 GAS1 AP1S3 P2RX6 SIPA1L1 BBLN RNF19A ZFP36L2 ETV4 PLA2R1 ITGB8 NKX1-2 AFAP1L1 ODAD2 FERMT1 RABGGTA TUBA1A IFIT1 OVOL1 CAPN6 NR4A1 CNKSR3 SLC25A37 MRAS KRT6B TTC39A DOK3 ZNF397 ID1 PPFIA3 EPHX1 AQP3 AR ARHGAP31 TMCC1 KCNB2 TACSTD2 EPS8 FUCA1 ATAD3C CHGB GGT6 ACP3 GRAMD1B ACTN1 ANKRD65 VAV3 HID1 COL4A1 FAM124A RDM1 SLC1A1 TMSB15B LIMK1 USPL1 ZNF467 CHML THOC6 SLC35F3 CD82 LDLRAD3 IZUMO4 MAMDC2 NOXA1 CTSB TP53I3 NPNT RNFT2 RASL10B SMOX TREM2 EEIG2 NFE2 ST3GAL1 ZDHHC21 RASSF10 MBOAT2 SEMA6B IL1R1 PCOLCE TGM2 AREG AKAP12 EPN3 DZIP1L PDLIM7 VCAM1 MEIS3 HECW2 TNFRSF6B ANKUB1 TJP3 HOGA1 ACBD7 PLK3 DLX2 IFNE PLIN5 CCL20 TNNC1 MFAP2 FSCN1 DTX4 GLRB CMTM3 ABCA2 ZG16B DUOX1 KLK7 PKP2 PRICKLE2 TLR3 ARRB2 SEMA4D DUSP4 ALDH3A2 ALDH3A1 SLC19A2 FURIN CKB TCN2 LPL SPHK1 SLC67A1 SOBP EFR3B CDK5R2 KCNJ5 CXCL11 MYLK IL36RN MORN3 INHBA CLDN3 PSTPIP2 DMGDH WNT9A TMED7-TICAM2 KCTD11 TWIST2 ITGB3 CMBL TNFRSF10C ZEB2 BMP8B SLIT3 PHGDH INHBB PDGFC E2F8 TMC7 SLC44A3 MFAP3L CALU MAL2 LGR4 PLEKHB1 GABBR2 PERM1 ADAMTSL1 NMU P3H1 DMTN MARCKSL1 CXCL14 THBD TMEM200A USH1G MYL9 CPA4 CALML3 COL13A1 ULBP1 MTSS2 FNDC3B SLAIN1 NPR2 TNNT2 PLEKHF1 NNMT G0S2 UGDH KLHDC8A EFEMP2 TBC1D3G CYP4V2 STK38L MAB21L4 SYTL2 WFDC2 ATP8A2 MYH14 ARID5B RFLNB COL9A2 SHROOM1 GOLT1A SNAI1 IFITM1 NDRG4 COL27A1 EDN2 MLPH PLXNA2 PHACTR1 PCCB CGB2 ASPHD2 HES2 IMPDH2 CYSRT1 DAAM2 PGF LSP1 RRAD VLDLR SDHAF4 TBXA2R RBM24 ADAP1 DSG3 PODNL1 JUN LRATD2 ANKRD23 FAM114A1 MSANTD3 PWWP2B IL24 AMN ITGA11 MUC1 NUDT11 ADAM12 RHOBTB1 COL8A1 QPCT GADD45A FKBP1A FA2H MCIDAS RPS6KA2 ENC1 GUCY1A1 GALK1 HS3ST1 MATN3 PRRG4 GREB1 ETS1 PXN TMEM79 PORCN TOX ANXA5 SERTAD2 GDF15 REEP6 PTPRH IGFBP3 BMERB1 UGT1A1 C3 SETBP1 CEP112 DNER SEC24D CLDN19 MICAL2 SLC52A1 CDYL2 FUT3 SCNN1B COL5A1 ESR1 NLRP3 TLR2 PDGFA VSIG10L VSNL1 IL31RA NETO1 SLC35C1 PCDH9 CTTNBP2 EFNA1 LMO7 PDE6A GPR161 MARVELD1 BRSK1 C2orf72 PNMA2 REEP2 ALPK2 FLRT3 CEBPD NACAD DSC3 PRKAA2 LXN GDF11 ARMCX2 SERPINE1 PRR5L SLC22A17 HIF3A PGM2 SLC2A12 HPCAL1 HOXB2 SNAI3 HSH2D TCEA3 ARHGAP8 ANK3 TRIO CFAP300 KCNJ2 CD99L2 ZNF569 GPX7 KRT34 MFSD12 CSKMT SLC9A9 TBX18 APOBEC3C NDST1 BBOX1 FTSJ1 PLEK2 CA9 TM7SF2 BEX2 SNCAIP AASS SERPINB3 BKGD CABLES1 RAB30 STEAP1 AIF1L PLEKHG6 PCOLCE2 POPDC1 ATP2C2 CCL2 GAMT NOTCH4 IFIH1 SGK1 GPR157 SYT11 GBP4 STX2 ZFP57 RAP1GAP S100P NGFR TMEM170B TMEM229B GCAT MUC20 NFATC4 WNT5A KLRC2 ACSL4 MLXIPL GJB2 AGFG2 GADD45B ADAMTS1 VGLL1 PPP1R18 KRT6A PINK1 FSTL3
Column: 12931_2018_861_MOESM1_ESM.xls-Supplementary_Table_S2-Table_S2_Genes_differentially_expressed_FDR-corrected_p-value_0_05_in_TGFB1_E2_group_compared_to_vehicle_control_group

Genes (2097): SLC8A1 PLEKHA7 RAB20 C8orf48 SOD3 TSTD1 CABLES1 ARMH4 FNDC4 GATM ATP8A2 FANCE CDH2 RNF19A TKFC SULT1A1 LRAT ZNF750 PLEKHO1 INPP5D CD44 MARVELD1 CST6 FAM219A PCDH7 HOXB7 CEL ITGBL1 EBF4 FURIN AVPI1 ZNF22 PDZK1 ETV1 A4GALT SGK1 SKI THBS1 PLEKHA6 NMU CHGB NID1 GREB1 VCAN FBXO6 RAB38 C4B DCXR LIPG LRRC26 RASEF ROBO4 RMND5B FTSJ1 POF1B RAB25 AIFM2 ANGPT1 PRRT3 CTSH KCNA7 SCNN1B LYL1 DNAJB9 ECI1 HRH1 TEF SAMD4A NEDD9 MMP19 DBP NCCRP1 CARD14 LRG1 TUBA1A NCOA7 CRELD1 DUSP6 DCDC2 WDR91 PALM2AKAP2 DPP9 SULT1A4 NSG1 FREM2 GJD3 APLN PCDH1 LBH ZNF397 SULT1A2 ASL SYBU IL11 NME4 SCG5 PCDHGB4 ITGA11 SLC16A14 GGT5 GDPD5 RALGDS ZNF703 KIAA0319 CXCL2 MOV10L1 TWIST2 SKP2 RASGRP2 HOMER3 BTN3A2 CDC42BPG ADCY7 LRATD2 ESRRA GRHL2 UGT1A1 UAP1 HECTD2 AP1S3 KHK PTHLH SLC22A3 KANK3 BHLHE40 TRIM47 NUDT11 PGM2L1 FOXD1 SH2D2A EPS8 SACK1A MPP7 IFIH1 GLIS3 PLEKHN1 EBPL ODAPH ALDH3B2 ADGRL4 IGFBP2 AKT3 MYLK PROM2 LIMA1 SOSTDC1 ARHGEF40 DENND2B APOD PLA2G6 TMEM129 SERPINB3 ROBO3 SPTSSB SYT11 FUCA1 IPCEF1 TOX COBL RCN3 CD101 OCLN PTGES PHGDH MFSD6 SULT1E1 GALNT2 FN1 KIF5C CA9 DMGDH SLC2A3 THBD GPC1 L1CAM SLC29A2 CLU SPHK1 ARG2 PMEPA1 RINL AFAP1L1 ENTPD2 CDH13 EPDR1 RIN1 CLDN1 GRHL1 CD59 SAMD12 RNF223 CDKN1C CGNL1 MGLL FSCN1 STK38L CYP1A1 ANTXR2 ADIRF FOXA1 SNAI3 UNC5B PGAM2 LRP3 SLC48A1 NOX4 STC1 LGR4 PLXNA2 ESRP2 SAMD10 PLEKHB1 PRSS8 MISP SLCO3A1 C1RL LLGL2 ABHD17C PPL PADI1 C1R ZNF569 ACSL1 SH3TC2 C11orf52 DNAH11 VSIR VIM GNA12 SMURF1 XKRX GOPC CYTH1 DDAH2 CLDN19 SHANK3 PGGHG PCCB ZFP92 CYSTM1 NLRC5 CCDC3 TRAP1 IRAG2 CELSR3 PHKA1 DERL3 TCF7 ARL4C HHIP PCBP3 VSTM2L PHLDB1 PCDH9 MGAT5B CCN1 IRF7 CKB DENND2D ZNF697 ANO1 GPRIN1 MMP14 FAT1 BMP8A LDLRAD3 CACNA1I SEMA6B MAOA ACTBL2 RDM1 HECW2 TTC39A TLL1 SLC16A4 VMP1 EVA1A GNAO1 CRIP1 ZBED2 SYDE1 VWA2 PDLIM7 SLC29A4 GRAMD1B SERPINE2 DNAJC6 MDFI SEMA7A SPRY1 SLC12A5 GEM BSPRY KRT6B GRAMD1C RNASET2 LTBP4 KIAA0408 HLX HS6ST2 ACTR3C PCP4L1 KCNJ16 HMGB3 FERMT1 SYK ARVCF COL17A1 IVNS1ABP RASA3 PWWP2B CYB5D2 MUC16 CYP4X1 MATN2 KIF12 TP73 FRMD5 ABL2 SOX9 GJB4 GAREM2 MKRN2OS NDRG4 DNMBP BGN GFOD1 TSPAN5 CBX2 PHETA2 C1orf116 SAMD13 ENC1 P4HA3 RGL3 NALCN NCK2 INPP4B APOBEC3F DNALI1 PTGS2 FKBP1C ZSWIM4 SYT1 IL1B DLGAP4 VEGFC SYNPO CIMAP1B GMPR DUSP9 CYRIA CGB8 RHOU S100A11 TMEM200B CARD16 ARSI CYSRT1 TSLP PHLPP1 GDF15 GNB4 TCN2 WNT3A ANKRD50 GALNT15 PTPRK ULBP1 CSF2 ZG16B HOOK1 SLC6A17 PLA2R1 FOXC2 CCN2 WNT9A HSPA12A MYB FAM151B SLC13A5 ETS1 SLFN5 UBASH3B DNM1 GRK5 IFITM2 REEP2 ITGA2 ADAM12 PLOD2 E2F8 SPRY4 IDNK TGM1 SLC9A5 NUAK1 BIRC3 DSG3 SELENOM DOCK2 VSIG10L IFNE CDK14 GCH1 ADAM8 UBALD2 LIMD2 HSD17B3 LMCD1 ATP2C2 PFKFB4 TNNT1 ACOT11 CDA HLA-DPB1 NAV1 COL6A2 IFIT3 SHISAL1 PSMD2 COL6A1 TSPAN33 IRF1 DOP1B TMCC1 MTHFD2L CEP112 NOTCH4 CFH CREB3L1 ITGA6 CMTM8 PARP14 CASTOR1 TXNRD1 PGAP3 SH3BGRL3 PGM2 TBX3 SFXN2 SLC3A2 UNC5D PTPRB TRIL TNFAIP1 RNASE7 PIK3CD ITGA9 FSTL3 EPHB6 LIMCH1 STEAP4 MEFV ANKRD1 HS3ST2 OLFML2A KLK10 TNIK NPM2 SERPINB4 CLDN4 SLC22A23 TNNC1 RASL10B NIM1K VSNL1 GDF6 SLC52A1 MORN3 CA8 PSMB9 ARRDC1 MBOAT2 MYLK2 ETV4 ASS1 SYT14 SACS GPC2 TNFSF14 SNAI2 ALDH3A1 CASKIN1 RGS7 PCDHA11 C2orf15 CSF3 DNAJB5 DHRS13 FHL3 ACSS1 RDH5 IL24 COXFA4L2 INAVA VASH2 ADORA2B CREG1 GPR135 SOWAHC TTPAL DYSF ESPN UBA7 ANKRD2 ID3 PRR15L AZIN2 ALDH1L1 MESP1 HSBP1L1 PCDHGC4 GAS6 HS3ST6 ZNF532 OGFRL1 MANF CHST1 ACYP2 S100A8 STK10 PTPRE PCOLCE2 NLGN2 ADAMTSL1 REEP6 CCDC121 PSD ROR2 CPT2 C9orf152 TMEM45B COL9A2 ZC3H12A MUC20 IL1R1 PCDHGC5 PCOLCE LRRN1 AADAT SLC7A11 SLC45A3 DENND1C RAB3B ALPK2 GRTP1 KCNJ12 RARRES2 TMEM184A TRPC1 TGFB1 SCEL NPDC1 SMOC2 HPCAL4 ALPP WNT7A BID BCL6 CPLANE2 FN3K GRIN3B ITGB5 ODF2L TMPRSS13 HIF3A C15orf61 CXCL16 HSD17B6 TCEA3 PGPEP1 GREM1 SULF2 SLC25A22 TNNT3 APLP1 FLG CXCL14 FOXA2 FGD3 ADAM19 MSRB3 TUBB4A ZNF774 GDPD3 HES2 TNFRSF19 ARHGEF4 TNFAIP6 DPYSL3 PAPSS2 MOB3B HOXB3 CAVIN2 TPM4 FOXO6 COL8A1 ABCG1 ABCA1 DGKA TES LRIG1 LOX SLCO4A1 ZBED3 PIR SMARCD2 FAM171A1 IRX2 BUB1B-PAK6 ARFGEF3 IGFBP3 PROS1 HSP90B1 CYB5A KCNQ1 SEC24D LRRC75B TNS4 SERTAD2 MYOM3 TMEM238 CTSZ ZNF524 ECH1 P4HTM CBLC XDH KLF15 HCAR2 ENKUR GLS2 SLC27A6 FLRT2 FNDC3B CCDC106 SLC47A2 LCN2 TSC22D1 DUSP10 ADAP1 SLC25A33 SPDEF C3orf52 HCN2 SMAD7 HIC1 SKIL GBGT1 DHRS3 PLK3 TMT1A FZD8 SLPI SRRM3 TMEM263 FAM8A1 BCAT2 MCRIP2 IRF2BPL HPSE SH3GL3 ITGB8 TAGLN WIPF1 PLAU ACBD7 ZFP69B MARCKSL1 TENT5C KLHDC8A SLC47A1 FLNA CASP10 WNK4 TENT5B B3GNT8 DIRAS1 SLC25A37 RGMA CYFIP2 BTG2 SLC6A9 YBX3 WNT3 GAS2L3 G6PD STX2 CAPN5 ABLIM1 GPX2 SPRED3 RPS6KA2 APBA1 DLX3 GAMT ROS1 FSD1 SLC27A2 SLC2A12 CHST11 FLOT2 NKPD1 TRABD2B BACH2 PDGFA SLC22A4 KIF3C LTC4S MDGA1 QPCT SETBP1 PLS1 SSC5D SHOX2 NOX5 CCDC184 TTLL7 GLI1 CD151 ADGRF1 EPCAM DNAJC3 MTCL3 CA12 CBX7 CCDC71L KCNN4 LRRC8C CCDC9B SEZ6L2 TBC1D8 P2RX6 ATXN1 SH3RF3 JMJD7 TENM2 STEAP1 FGF1 CYP24A1 KLRC2 E2F7 SAA2 RAB7B DBNDD1 VLDLR TRIM29 PRR5L SDC2 LCE3D FGFR3 HAS3 DPP4 CALML3 GRB7 NR0B1 PDE4A CEBPD TMEM92 TTC21A RBMS2 GRK3 KRT23 CCDC82 PLEKHG6 C6orf132 ANK1 IL36RN CASP4 BTC TFAP2C KIAA1549L ITGB3 EFEMP2 PTPN21 WFDC2 FCRLA CHST4 SLCO2A1 LRRC8B CTSD PTPRH MMRN2 CFD PDIA4 TM7SF2 CERKL SPOCK2 UPK1B GLI2 ERRFI1 DOCK4 C11orf71 SAPCD2 TP53I3 PDE6A SPRED1 ANGPTL4 ATP8B3 CITED2 ANPEP EGLN3 NLRP1 MYOZ1 CD14 ACADSB NRIP3 MMP25 MAP3K5 P3H1 MARCHF4 EPB41L4B IKZF2 TRNP1 TENM4 SMAD6 MFAP5 MAP2K6 PRSS22 CAVIN3 CFB BEX2 GRHL3 RIMS4 SLC44A3 BTBD19 PC KRT7 FLNC USH1G ZBTB7B DNAH5 DLX2 OTUB2 FDXR PPP2R2C SOX6 TBC1D30 BLNK KRT15 GAB3 LPL ANKDD1B PARD3B RASL11B CACNA1G ARHGAP31 DUSP5 ENPP4 SOD2 RBBP8NL SLC26A2 TAGLN2 MIF4GD STOX1 TIPARP UBE2L6 EFR3B B3GLCT GALNT10 PDE9A SOWAHB ELF3 RORC SMURF2 TMCC3 PLD6 SH3KBP1 CNR1 MUC1 CHRNB4 SERPINA3 ELL3 TLR5 RASSF5 EPAS1 CTSF MOCOS LDLRAD4 LAMA4 PDZD4 IFITM1 P4HA2 CX3CL1 B3GALT5 ALOX5AP SYT12 NOTCH3 TGFBI ANKUB1 LMO7 WNT5B ITGA5 SOBP ACSL4 IL6R ZNF219 FLI1 GPR173 UGDH NINJ1 SPATA6L RAB17 ST6GALNAC1 SERPINE1 AHRR MRAS IMPDH2 COL13A1 NGF CHST10 ARHGEF16 PLCB4 BMPR2 SLC35C1 TNC IGF1R MCCC1 ATOSB IER5L VCAM1 FSD1L ZEB2 AHR HSF2BP CNKSR3 JAG2 ID1 BICDL2 ESM1 CAMK2N2 S100P EFNB2 ARHGAP40 ADAMTS12 CSTA KLHDC9 NOSTRIN CAPN8 GJA5 POPDC1 KATNAL1 SRC CDC25B TPRG1 ANKRD65 RUSC2 SH3RF1 FAM149A TRABD2A CCL20 MAGEE1 EPHX1 ADGRV1 KLF11 PDCD1LG2 ANGPTL2 GABBR2 CYP2S1 TKT PRKCE ZNF365 PLA2G4A PAG1 PLEKHF1 TMEM132A ZDHHC17 RAPGEF2 TMPRSS2 SSR3 SLC38A4 TSPAN1 DSCAM MPZL2 TMEM139 MYO5C SYNGR2 GADD45A MAGED2 TMPRSS4 ITGAV TSC22D2 LMO2 ACBD4 GPR176 ALDH6A1 SLITRK5 GSDMC FBLIM1 PALLD CLDN16 PLCD3 SESN3 CTSB MNMIP1 SLC46A3 CA11 KLHDC8B CRABP2 E2F2 GLIPR1 PPP1R18 SH3YL1 MRC2 CDC42EP4 HSH2D LARGE1 P3H3 KCNK6 HSPA4L HOXB6 IKBIP RRBP1 TRIO ABL1 ENG ALDH3B1 JUN PHACTR1 TBX18 BKGD SPTBN5 ITGB6 RAB30 ARHGEF37 SEPTIN5 TSHZ3 CCDC102B GPRIN2 RMND5A ZNF704 TMEM130 ZDHHC21 NPR2 ADD2 PGBD5 MYBL1 FOXE1 SLAMF8 DPYD ADGRE5 CCL2 MELTF EDN2 APOL1 SLC38A5 PARD6A CDHR1 PWWP3B MGST1 GRIN2D FMOD IRF5 PSAPL1 IL1RN XKR6 MSLN MCMDC2 TBC1D19 ZNF467 RNF144B MACC1 CGB7 RAP1GAP CSF1R LAMB1 RASSF10 NTNG1 C1orf226 LNX1 SRGAP3 SGPP2 HOXB2 LOXL1 MATN3 PRSS16 KCNE5 SAMD5 ROR1 THEM6 CELF2 MN1 IGFBP4 SIK1 NT5DC3 CLDN3 NGFR STOM USPL1 CLEC18A RASSF6 SNTA1 PITPNM2 TAP1 ABLIM3 HOGA1 NEK11 CLCA2 PYGO1 MRGPRX3 ABCG4 CDK5R2 AKAP12 HDAC9 NEXN SECTM1 GK NET1 PPP1R16B SLC29A3 FLRT3 WNT5A TMEM154 MAPK11 NUDT7 RHOBTB1 OLR1 RAB11FIP5 TPM1 LIPH CADM4 COL22A1 GJB2 FOS MDM2 GNA15 TRPV4 MYH9 CD55 BMP1 TMEM170B PTPRO GLUL H2AC25 DNER HTRA3 SLC19A2 SULT2B1 THY1 RABGGTA MICAL1 FTL FRMD6 CERCAM ARHGEF25 FXYD5 CNPY4 SUSD5 AGFG2 PRDM8 NT5E MPP2 ABCA12 FBLN5 CALML5 CCDC74A MINDY1 TPRN SMOX KLF9 CGB5 GPRC5A CPVL VILL NQO1 MMP28 GALNT16 FRRS1 TTC9 FAM221A CAMK2D STMN3 ZEB1 RAMP2 SIGIRR ENTPD3 F3 SMPDL3B PEA15 SPOCK1 IL31RA GBP2 TMEM44 PERM1 CMYA5 S100A9 HSPA5 HADHB PIK3R3 PIM3 PLD5 ARMC9 NETO1 LAMC2 SACK1E BZW2 PTGFRN OSR1 UPK3B ITPRIP TRAF1 NEK6 SAMD11 TAPBPL GOLT1A LRRC17 ARFGAP1 FBXL7 ASAP2 IFI44L PIWIL2 CALU CFAP74 ATP8B1 PINK1 MRAP2 SHROOM4 ANTXR1 ASPHD1 DMTN EML1 FBLN7 COL9A3 ACKR3 SSUH2 DBN1 DCBLD2 SLC25A18 PSAT1 DISP2 ZDHHC23 SAA4 MUC15 NAPRT F2RL1 ELK3 CMBL HOXB4 CXXC5 CD99L2 TLR2 CYP26B1 AASS MSANTD3 PRRG4 IMPA2 P2RY6 CALD1 PRR4 NHERF1 SORL1 NAV3 TUBA4A MAN1A1 KIF21B KRT6A RETREG1 MVB12B ITGA4 DOK3 TMEM45A ANKRD29 ASNS SEMA3E C4A GADD45B GRAP2 G0S2 ZFP57 NREP ILDR1 FRAS1 GSDMA AVEN PIEZO1 KIF9 DSC3 CCBE1 ZBTB16 KCND1 ZNF395 PLEK2 UST RCSD1 BARX2 CCDC88C PLIN5 GUCY1A1 NEURL1B SYTL1 GABRE GSAP RAP1GAP2 SLC2A6 PDXK LHB LAMP3 LRP12 CGN UCN2 DHTKD1 TRIM22 NLRP3 STON2 FZD7 ALDH3A2 SYTL2 TRO SLC22A15 SLC17A7 LHX6 FAM124A TTC32 FZD10 PPFIA3 RFTN1 HID1 FOXN1 SCNN1G FHOD1 MGAT4A IFI30 LGALS7B COL5A2 TNS3 GNB3 MSN MCFD2 CRLF1 TMSB15B ANK3 LPXN HPGD NPNT GLRB RUNX1 ABLIM2 WNT4 HMGA2 MEGF6 SEMA5B PTPRN DLC1 RAB3A FUT4 FRMD4A MAF KLF6 PLIN4 IL7R PDE4C OSBPL5 PDE1C PACSIN1 RAET1E SOX4 C1orf115 RBP1 ST3GAL4 SELENBP1 FAM167A MERTK FLNB TMEM38A SLC22A17 PPM1H MFAP2 SLC29A1 MTSS2 PDGFB GJC1 PLAT ZFYVE28 AEBP1 MEDAG ZNF853 BMERB1 L1TD1 RBM24 CREB5 ASPHD2 PID1 MAPK8IP2 BIK MT2A ADGRE2 CELSR2 ZMYND15 IL1A NMNAT3 CLCF1 CERS4 RAB3D RRAS BBLN PRR15 ANKLE2 THRB VTCN1 ERBB3 SNTB1 PDK4 TMED7-TICAM2 ZNF354A MFSD12 KRT34 PRKCD SCN8A CCN5 NCOR2 SVEP1 PLAAT4 GSE1 HINT3 ADAMTS6 NRP2 ARID5B GDF11 PRKCH SLC2A9 MAFF IVL CTH NOXA1 SLC7A5 NT5DC2 DBNDD2 TARS3 RNF122 MIMS2 TNS1 SPON1 AKAP6 ADAM23 GAL TNFRSF6B FOXL1 PLA2G4C KCNS1 PRR36 SLC35F3 TNNT2 CCDC80 IGF2BP1 LAMB3 CTSK RALGAPA2 SIRPA BBOX1 CYP1B1 MGARP PEG10 ITGB4 CRACDL MEX3B KCNK15 SMIM10 TMEM52 LHFPL2 CLYBL POLM HSD11B2 CLIP4 NES TACSTD2 SNCAIP MAL2 EML2 ZNF620 DOCK10 EOMES ODAD2 CAPS2 MMP13 TBXA2R ZNF385C PRSS23 APCDD1L MROH6 SESN1 KLF10 MAMDC2 RHBDL1 KLF7 EDN1 BLTP3A BRSK1 COL7A1 CD96 RUNX1T1 RAI14 SAMSN1 SGSH MAP2 DTX4 ATP6V0E2 HSD17B8 EVA1C CKAP4 RGS16 COL1A1 SMTN CLTCL1 GYG2 MFAP3L FAM171A2 SCD5 PCDHA13 HYI TTC39C PSD4 LIMK1 GUCY1B1 TSPAN7 DDAH1 ST14 GPM6B CFAP45 TAX1BP3 BTBD18 GALNT12 ATP8A1 RNF208 DUSP4 SEMA3C DLX1 TMEM229B ABCA2 MYEF2 LAMA1 THBS2 AQP3 PDLIM4 RTN4RL1 C1QL1 RARG TM4SF1 SLC4A3 SLA GBP6 GARIN5A MSC KAT2B KRABD3 INHBA CCDC74B SLC1A1 CRB3 ETFDH ADGRA2 NKX1-2 RTP4 SDF2L1 LTBP2 KLHDC7A C3 MAOB ANKRD23 STARD5 AMOT P2RY1 KCNMA1 PCDHGB2 DHRS2 CXCL10 TUFT1 LAPTM5 SLC45A4 TRIML2 OAS1 ACP3 COL27A1 PSME1 ARID3A TNFRSF10C GPR160 TCF4 CASP9 CRYBG2 TMEM79 BHLHE41 NR4A1 TRIM36 TEAD2 STARD9 SPDL1 RNF125 FOLR1 LRRC8D FA2H SEMA3A ABTB2 RDH16 GSR RASAL1 SERPINB5 ID2 PPP1R9A ATP6V1B1 NFATC4 LEF1 ANXA5 ZSCAN31 ENTPD8 MYL9 DAAM1 FHOD3 ADAMTSL4 SMIM10L2A ABCA8 SLC19A3 SERPINF1 PCK2 KDELR3 FZD5 C21orf91 ZBTB7C CEBPA PSTPIP2 ADGRF4 GPR162 CDC42EP2 CXCR2 COL1A2 NNMT CNTFR USP2 TMEM61 CXCL11 PIK3C2B REXO2 KRT16 MMP2 EHD3 ANXA6 CXADR BCAM MANSC1 TGM2 TRANK1 BOC HERPUD1 ADRA1B RRAD GPC4 RSPH1 TGFBR3 TUBB3 AIG1 SLC67A1 MLPH EPN3 LSP1 PGF SCARF2 PCED1B CORO6 PCBD1 GPR132 AGT NMI CASZ1 SLC39A10 INHBB NOTCH1 HECW1 PPARGC1A GCNT4 FGFBP1 AREG EPPK1 EEIG2 KLHL4 PPP1R3C DMBT1 PGBD1 DLK2 AMN ANKRD33B FAP PXN PODNL1 GPR4 GALK1 ACHE EFNA1 TREM2 DTWD2 LIPE MYO7B CGB2 AMIGO2 PRODH FAXDC2 IL20RB PTGER4 ACSL5 SIDT1 MLXIP RASGRF1 ADAMTS10 HMSD TMC5 MYCL LYPD6B CLTRN TIAM2 THOC6 KIAA1755 GAREM1 DDX60 SERPINB13 NPTXR KCTD11 SLC7A8 DCBLD1 KCNH3 APOL3 ANO6 FIBIN SORCS2 PRKACB PIK3IP1 COL4A1 PSMB8 FMNL3 VWF MCIDAS IFFO2 GCAT GPD1L RBPMS NINL TMEM200A TMEM255A TJP3 MAB21L4 SERPINI1 CDK5R1 HMOX1 CHPF2 PI3 SRPX ADAMTS7 DAAM2 LMOD1 CTHRC1 KRT19 CEP170 SLC16A7 KLHL13 CLMN IFIT1 CFAP300 SHROOM1 MBLAC2 NKX3-1 KRT80 KLK7 MEIS3 MAPK8IP1 KIFC3 NUP210 KCNJ5 EXOC6 SLC25A19 ACP5 SPARC JAM2 TGFB2 REPIN1 PBX1 MT1X FGF5 GPC6 ZSCAN16 COL21A1 LRRC75A CAPRIN2 IFI35 PLXNA4 ARMCX2 CDYL2 LPAR5 HAPLN3 RUNX2 PAK6 PDGFC ST6GALNAC2 TMT1B NRARP TMEM178B KCNB2 AIF1L USP18 OPN3 C1QTNF2 SLIT3 ECM1 PRICKLE2 LXN GPR3 KCNAB2 CDKN2B SIPA1L1 VAV2 IGF2 SLC16A12 CRISPLD2 OSBP2 MMP9 PRICKLE1 RGS17 AFAP1L2 POU2F2 COL6A3 ULK3 HDDC3 WNT10A GPR68 SH3PXD2A GASK1B CUX2 ISYNA1 CHI3L1 GAS1 JUNB NEDD4 SLAIN1 LAMA3 CPA4 IGFL2 NIBAN1 EHF FUT3 CYP4V2 KRT5 NACAD ZNF469 ZNF488 CDH11 KREMEN2 NLRC4 SDHAF4 ORAI2 FAM181B TANC2 SEMA4A MAP7D2 ETV7 SERPINB7 MKNK2 SSH1 TLCD4 HMCN1 OVOL1 OLFM2 CTTNBP2 PORCN CD82 SDC3 TM4SF19 GSTA4 NTM AGR2 GCLC SNAI1 EMP2 MLXIPL AK9 LTBP1 KLRC3 RHPN2 MTSS1 PDE4B DUOX1 HAP1 GBP4 NDST1 CYP27C1 HPCAL1 VXN DGKI ARHGAP8 DACT1 B4GALNT1 TPST1 IFITM3 PLXND1 NCS1 ESR1 PADI2 GLDC PODXL EPHB2 IER3 SLC16A6 RALGPS1 ASCL2 DAPK1 ABCA3 COL5A1 IFIT2 MCAM STAP2 SERPINB9 FOXS1 CHST2 CHADL FILIP1L CKMT1B CTIF RNFT2 IRAK1BP1 FAM114A1 CCNA1 RNF39 CLDN7 IRAK2 RND2 FLVCR2 FRY AR NPR3 NECTIN4 ARHGEF18 C1orf210 CAPN6 MX1 SQOR IL17RE JARID2 ZNF385B APOL6 PLAAT3 CSRNP1 ZFP36L2 CASP1 BMP8B COL16A1 PKP2 JAG1 CXCL5 SEC14L2 PHLDA2 TLR3 ARHGEF10 LPCAT2 PLEKHA4 SERPINB2 UGT1A6 MAP1B PTAFR IP6K3 GRB10 NCF2 APOBEC3B SLC7A4 STAT4 KRT14 VDR CFAP20DC SLAMF9 WNK2 GNG2 CSKMT ATAD3C SPATA13 UBXN10 TLNRD1 ITGB2 SLC9A9 IL32 HES4 RHPN1 PROC ARRB2 TBC1D3G EREG GPX7 ETV5 PHLDA1 NECTIN3 MYH15 ZFP36L1 RBM47 OSCAR CAMK2B FKBP1A SANBR ASAP1 HCAR3 MAML2 CMTM3 HSD3B7 SEMA3B NFE2 IZUMO4 ADRB2 RAB26 VAV3 ACTN1 NOL4L NUPR1 PSMB10 TM7SF3 GGT6 PDPN NXPH3 KCNJ15 MYH14 DZIP1L TGFB1I1 ZBTB46 C2orf72 PCDH18 GP1BB GRAMD2A RHOV CAPN2 PLB1 SPOCD1 GPR157 PLEKHH3 RHEBL1 SSBP2 DAG1 SP6 CHML FSTL1 ST3GAL1 PDLIM2 TMC7 PDIA5 AGBL2 PDLIM3 LFNG LY6E JCAD PAK3 GPR161 FXYD3 SVIP AKR1B10 HTR7 CORO2B FIBCD1 DIXDC1 ATOH8 ADAMTS1 TMEM125 POU2F3 GALNT14 TMC4 CHST15 PPFIBP2 NME3 PTPRQ TICAM2 DAB2 MKX SUSD2 HK2 TRIM16 RAB27B ADORA1 RIMBP3 APOBEC3C NOG KANK4 CAMK4 PALM3 DAGLA RAPGEFL1 PRKAA2 CYP4B1 PNMA2 BMF HS3ST1 LRATD1 SLC25A4 VGLL1 BST2 PLPP3 PSCA GREP1 LCP1 RFLNB SEMA4D MICAL2 COL4A2 ITGB1 ADHFE1 KCNJ2 GPM6A TRIM69
Column: 12931_2018_861_MOESM1_ESM.xls-Supplementary_Table_S2-Unnamed_2

Paper: PMC6117929 (part 2 of 2)
